Source: Rummagene, which extracts columns of genes from supplementary tables. Genes are given as human symbols even where the study used another organism, and not in the table's order.

Genes (8): ANGPTL4, PLTP, ABCG8, HNF1A, MAFB, HNF4A, TTC39B, LCAT
Column: pgen.1002895.s002.docx-0-genes
Caption: LDL-C. Two of the SNPs, rs12678919 and rs964184, replicated for both HDL-C and TG (**Table S1**)  ≤Details of individual SNP replication results (n2,843). The table compares results for each of the SNP loci in published meta-analysis and elsewhere with those reported here in the DPP. Analyses and means adjusted for age, sex, ethnicity and BMI.(DOCX)  Click here for additional data file

Genes (14): ABCA1, ANGPTL3, APOB, MLXIPL, LDLR, GCKR, LIPG, PCSK9, TRIB1, LPL, HMGCR, LIPC, CETP, GALNT2
Column: pgen.1002895.s002.docx-1-genes

Paper: PMC3431328
